Paper: PMC11387905
Source: Rummagene, which extracts columns of genes from supplementary tables. Genes are given as human symbols even where the study used another organism, and not in the table's order.

Column: main.nxml-Table_2A-Marker; mmc1.docx-0-Markers
Genes (5): PECAM1 EGFR ADAM15 PTPRC ERBB2
